Source: Rummagene, which extracts columns of genes from supplementary tables. Genes are given as human symbols even where the study used another organism, and not in the table's order.

Genes (14): CCP110, CDC20, CDC25A, CDH1, CDT1, FBXO5, FBXW7, FOXM1, JUN, KITLG, PLK1, RRM2, SKP2, WEE1
Column: 41418_2020_Article_648.nxml--E3
Caption: acid destruction box (D-box: RxxLxxxxN) and the KEN box (KENxxxN), which are preferred by CDH**1**  Examples of key APC/C and SCF substrates involved in cell cycle controlAPC/CCyclin B1SecurinCDH1CDC20PLK1SKP2FOXM1SCFp130CDT1FBXW7Cyclin EJUNβTrCPWEE1CDC25AEMI1Cyclin FRRM2CP110

Paper: PMC7862229
